Paper: PMC4238731
Gene lists read by software from the paper's tables and supplementary files (Rummagene). Names were converted to human gene symbols, whatever the organism studied; row order is not kept.

Column: ijo-46-01-0037.pdf-2-Gene; ijo-46-01-0037.nxml--Gene_name
Caption: volume of 25 μl including 1 μl cDNA and 200 nM of each primer (**Table I**)  Primer sequences used for qPCRβ-actinCCNB1CCND1CCNE1CCNG2CDC25ACDC25CCDK1CDK2CDK4CDK6CDKN3CHK1CHK2DPDFOXO1FOXO3GADD45AGAPDHMTHFRp21p27p57p16POLR2FRPL37ATPTP53TSUMPSWEE1
Genes (25): CCNB1, CCND1, CCNE1, CCNG2, CDC25A, CDC25C, CDK1, CDK2, CDK4, CDK6, CDKN3, CHEK1, CHEK2, DPYD, FOXO1, FOXO3, GADD45A, GAPDH, MTHFR, POLR2F, RPL37A, TCEAL1, TP53, UMPS, WEE1
